Source: Rummagene, which extracts columns of genes from supplementary tables. Genes are given as human symbols even where the study used another organism, and not in the table's order.

Genes (1538): AAGAB, AARSD1, AASS, ABCA12, ABCA3, ABCB10, ABCD1, ABCF1, ABCF3, ABHD12B, ABHD14B, ABI2, ABL2, ACACB, ACAP1, ACKR1, ACOT2, ACP2, ACSBG2, ACSM1, ACTA2, ACTG1, ACTR2, ADAD2, ADAM10, ADARB2, ADCY10, ADCY4, ADCY7, ADGRG3, ADGRL3, ADGRL4, ADRA1A, ADRA2B, AGAP3, AGTR1, AHCTF1, AIRIM, AJM1, AK6, AK8, AKAP1, AKAP10, AKAP5, AKAP8, AKR1C3, AKT3, ALAD, ALDH18A1, ALDH1B1, ALDH3A1, ALKBH7, ALOX12, ALPK3, AMBN, AMFR, AMPD3, ANAPC16, ANAPC4, ANKRD17, ANKRD22, ANKRD31, ANKRD34A, ANKRD34B, ANKRD46, ANLN, ANO10, AOPEP, AP3S1, APBB3, APC, APH1A, APLNR, ARFGEF3, ARGLU1, ARHGAP20, ARHGAP21, ARHGAP25, ARHGAP30, ARHGAP42, ARHGAP9, ARHGEF28, ARHGEF5, ARK2N, ARL13B, ARL8B, ARMC3, ARMCX4, ARMH1, ARPC1B, ARPC4-TTLL3, ARPIN-AP3S2, ARPP19, ARRDC4, ARRDC5, ASAH1, ASB12, ASF1A, ASGR1, ASGR2, ASTL, ASXL2, ATAD2, ATF2, ATF3, ATG10, ATL2, ATP5F1B, ATP5MF, ATP6V0A1, ATP6V1B2, ATR, ATXN7L2, ATXN7L3, AURKA, AVIL, AZI2, AZIN2, B3GALT4, B3GALT6, B3GNT8, B9D2, BABAM2, BACC1, BACH1, BAK1, BASP1, BAX, BAZ1B, BCAR1, BCHE, BCL11A, BCL2L12, BCL6, BCL9L, BEND4, BET1L, BEX4, BHLHA15, BIRC2, BLOC1S4, BLVRB, BNIP1, BOLA2B, BOLA3, BORCS6, BRD8, BRMS1, BRMS1L, BSDC1, BTAF1, BTN1A1, BYSL, BZW1, C11orf91, C13orf42, C14orf39, C17orf75, C18orf32, C1S, C1orf53, C22orf23, C2CD2L, C2orf76, C3orf49, C4orf54, C5AR1, C5orf15, C5orf24, C8orf58, C8orf88, CAB39L, CABP4, CADM4, CALCOCO1, CALHM2, CAMK2G, CANT1, CAP2, CAPN11, CARD10, CARD6, CARD8, CASP1, CASP10, CATSPER2, CBFA2T3, CBR4, CBY1, CCDC120, CCDC134, CCDC136, CCDC137, CCDC146, CCDC180, CCDC27, CCDC28B, CCDC6, CCDC74B, CCDC87, CCDC88B, CCDC9B, CCL23, CCL3, CCL8, CCN2, CCNE2, CCNJ, CCNO, CCR1, CD55, CD58, CD70, CDC123, CDC42, CDC42SE2, CDH11, CDH3, CDK11B, CDKL1, CEACAM4, CEBPB, CELF1, CENPF, CENPI, CENPQ, CENPX, CEP120, CEP152, CEP44, CEP63, CEP68, CEP76, CERS4, CERS6, CES1, CES5A, CETP, CFAP184, CFAP77, CFAP91, CFHR4, CH25H, CHI3L2, CHMP6, CHN1, CHODL, CHRM4, CHRNB1, CIB2, CIB4, CIDEB, CIMIP1, CINP, CITED1, CLCC1, CLCN3, CLDN10, CLEC10A, CLEC1A, CLEC2D, CLEC3B, CLOCK, CLPB, CLU, CMKLR2, CMTM6, CMTM7, CNIH3, CNKSR2, CNOT3, CNPY1, CNR1, CNTNAP3B, COG1, COL16A1, COL3A1, COL5A1, COMMD3-BMI1, COPG2, COPS9, COPZ1, COQ8A, CORO1C, CORO6, COTL1, COX7A2, COXFA4, CPA2, CPNE3, CPOX, CPSF1, CPSF2, CRACD, CREB3L1, CREBL2, CREG1, CRELD1, CRK, CRTAP, CRYZ, CSE1L, CSF2RA, CSGALNACT1, CSGALNACT2, CSKMT, CSNK1A1, CSNK1G2, CSNK2B, CSTB, CTDNEP1, CTNNAL1, CTRC, CTSF, CTSL, CUBN, CUL1, CUL9, CUX1, CWC22, CWC25, CXXC1, CXorf58, CYTH2, CYTH3, CYTL1, CYYR1, DAGLA, DBF4, DBP, DBT, DCAF1, DCAF10, DCAF5, DCN, DCST2, DCUN1D1, DDIT4, DDR2, DDX18, DDX39B, DDX41, DDX49, DDX50, DENND2B, DENND6A, DES, DEUP1, DFFA, DGKG, DGLUCY, DHFR, DHRS3, DHX32, DHX35, DIDO1, DIO3, DIPK2B, DIRAS1, DIXDC1, DKC1, DKK3, DKKL1, DLGAP1, DLGAP5, DMPK, DMRT1, DMRT3, DNAJB9, DNAJC12, DNAJC14, DNAJC18, DNAJC9, DNASE2, DNPH1, DOCK3, DOK2, DOLPP1, DPCD, DPEP2NB, DPP6, DPP7, DPT, DPY19L1, DPYSL4, DRD2, DSE, DSP, DSTN, DTNBP1, DTYMK, DUSP1, DUSP22, DUSP4, DUXA, DVL3, DYM, DYNLRB1, DZANK1, DZIP3, E2F8, EAF2, EBI3, EBLN2, ECD, ECHDC2, ECHS1, ECM1, EDC3, EFCAB11, EFCAB13, EFNA4, EFNB3, EFS, EFTUD2, EGFL6, EHBP1, EHBP1L1, EI24, EID1, EIF2B5, EIF4EBP1, ELAC2, ELFN1, ELK3, EML4, EML6, EMP1, EMP2, ENAH, ENAM, ENDOD1, ENG, ENO2, ENTPD7, EOGT, EOMES, EPCIP, EPM2AIP1, EPX, ERCC4, ERCC6L, ERICH3, ERO1A, ETNK1, ETV4, EVA1C, EVI2A, EXOC3L1, EXOSC1, F2R, F8, FAAP20, FADD, FAM110A, FAM120A, FAM120AOS, FAM124B, FAM133B, FAM199X, FAM219B, FAM3A, FAM3C, FAM86B2, FAM89A, FANCD2, FANCG, FBP1, FBXL18, FBXL2, FBXL3, FBXL4, FBXO10, FBXO22, FBXO3, FBXO43, FBXO9, FCGBP, FCHO2, FCHSD1, FCRL6, FEN1, FIG4, FLNA, FLRT3, FNDC4, FNTB, FOXA2, FOXA3, FOXE1, FOXN3, FPR2, FRAT2, FRMD6, FRS3, FSTL5, FTH1, FTL, FURIN, FUS, FXN, FXYD2, FYB1, FYCO1, G0S2, GAB1, GABRD, GAGE12J, GASK1A, GBE1, GCA, GDAP1, GDAP2, GDF11, GEMIN8, GFPT2, GGH, GGTA1, GHITM, GIGYF1, GIMAP7, GINS4, GJD4, GLB1, GLMP, GLO1, GLRX, GLRX5, GLS2, GLTP, GLYR1, GMIP, GNAI2, GNAQ, GNAZ, GNG5, GNL3L, GOLGA8N, GOLGA8R, GON4L, GOSR1, GPBAR1, GPC2, GPHN, GPHRB, GPR132, GPR4, GRB2, GRIA3, GRID2IP, GRIN2A, GRWD1, GSDMD, GSE1, GSTA2, GSTO1, GTF2E1, GTF2E2, GTF2H1, GTF2H2C, GTF2IRD2, GTPBP4, GXYLT1, GYG1, H2AC12, H2BC21, H4C4, HACD1, HAND2, HAUS5, HAX1, HBA1, HCRTR2, HDAC9, HDHD3, HELLS, HERPUD2, HEXA, HEXIM2, HEY2, HIPK4, HJURP, HLA-DQB1, HLA-F, HLF, HM13, HNRNPC, HOMER3, HOOK2, HOPX, HOXB8, HOXC12, HP1BP3, HPF1, HS6ST3, HSP90AB1, HSP90B1, HSPA4L, HSPA6, HSPB1, HSPBP1, HTR7, HTRA2, IBA57, IBSP, ID4, IFI16, IFITM1, IFITM2, IFNL3, IFT81, IGF1R, IGF2, IGFBP4, IGFBP5, IGFBPL1, IKBIP, IKBKE, IL10, IL10RA, IL12A, IL12RB2, IL13RA1, IL17B, IL17RD, IL1RN, IL24, IL32, IL36R, IL9, ILK, IMMP2L, INKA2, INO80, INSR, INTS8, IRGQ, IRX2, IRX3, ISOC2, ITGA11, ITGA7, ITGAX, ITGB1BP1, ITPA, JADE1, JAML, JARID2, JMJD7-PLA2G4B, JMY, JPH1, JPH2, KALRN, KANK2, KAT2B, KAZALD1, KBTBD11, KBTBD13, KBTBD4, KBTBD8, KCND1, KCNH8, KCNJ3, KCNK2, KCNK3, KCNK7, KCNMB1, KCNMB4, KCNU1, KHNYN, KHSRP, KIAA0586, KIAA1143, KIAA1328, KIAA1614, KIAA1671, KIF18B, KIF21B, KIF2A, KIF5C, KIRREL2, KLHDC3, KLHL38, KLHL6, KLHL7, KLRC4, KMT2B, KMT2E, KMT5B, KPNB1, KRAS, KRTAP21-3, KY, L2HGDH, LBX1, LBX2, LCE4A, LCP1, LDHAL6B, LEMD1, LENG9, LEO1, LETM1, LHX2, LIMD2, LINGO3, LIPA, LIPI, LIX1L, LMAN1, LMAN2, LMLN, LMNA, LMO3, LRCH3, LRP2, LRPPRC, LRRC10B, LRRC3C, LRRC57, LRRC7, LRRC8B, LRRFIP1, LRSAM1, LSM2, LSMEM1, LST1, LTBP3, LTC4S, LUC7L2, LUC7L3, LUZP1, LY6G5C, LYLDT1, LYPLA1, LZIC, MAF, MAGEB17, MAGEL2, MAGI1, MAGIX, MAIP1, MAN1B1, MAN2A2, MAP2K7, MAP3K11, MAP3K8, MAP4K1, MAPK4, MAPRE2, MARF1, MAS1, MATCAP2, MATK, MBD1, MBNL1, MBOAT1, MBOAT2, MCEMP1, MCOLN1, MDH2, MED1, MEI1, MEOX2, MESP1, METTL26, MEX3A, MFGE8, MFSD12, MFSD2A, MFSD2B, MGAT1, MGAT4B, MGAT5B, MGME1, MGRN1, MICAL3, MICU3, MID2, MIER3, MILR1, MINPP1, MIOS, MIP, MIPOL1, MKLN1, MKRN1, MLKL, MMP11, MMP12, MMP13, MMP14, MMP21, MMP24, MOAP1, MPG, MPP2, MPZL3, MREG, MRGPRF, MRPL34, MRPL48, MRPL52, MRPS14, MRPS15, MRPS24, MRPS34, MRTO4, MS4A7, MSH2, MSH6, MT-ND2, MT1A, MT1E, MTBP, MTCL2, MTCP1, MTDH, MTO1, MUS81, MVD, MXD4, MYC, MYCL, MYO1C, MYO3A, MYO6, MYO9A, MYORG, N4BP2L2, NAE1, NAP1L5, NAPB, NATD1, NAV2, NBPF12, NCAPD2, NCBP2, NCKAP1L, NCR1, NDUFA3, NDUFC2, NECAP2, NECTIN3, NEFH, NEK6, NEK9, NELFCD, NES, NETO2, NFAT5, NFXL1, NHEJ1, NIP7, NIPA1, NIPAL1, NIPSNAP1, NIPSNAP2, NKAP, NKPD1, NKX2-4, NKX2-6, NLE1, NLRC4, NMB, NME1, NOD2, NOL6, NOLC1, NOP16, NPAT, NPC1L1, NPHS2, NPIPB12, NPM3, NPR2, NR2C2, NRARP, NRXN1, NRXN3, NSF, NTRK2, NTRK3, NTSR1, NUBPL, NUCKS1, NUDC, NUDCD1, NUDT12, NUDT15, NUDT16, NUDT18, NUDT21, NUMB, NUP153, NUP188, NUP205, NUP210, NUP98, NXF1, NXNL2, NXPE2, NXPH2, ODC1, ODR4, OGFRL1, OLFM1, OMA1, OPCML, OPN4, OPRD1, OR1J4, OR2F1, OR2H2, OR5K2, ORM1, ORMDL3, OSCAR, OSTC, OSTF1, OTX2, OXCT1, P2RX1, P4HA1, P4HTM, PABPC1L, PABPC5, PAGE3, PAGE5, PAK3, PARVA, PARVG, PCDH12, PCDHA6, PCDHA7, PCDHGB4, PCM1, PCNP, PCSK4, PCSK7, PDAP1, PDGFA, PDGFB, PDLIM3, PDPK1, PDZD8, PEDS1, PELP1, PERP, PEX7, PGBD4, PGK1, PHB1, PHF19, PHF23, PHF6, PHF7, PHF8, PHLDA1, PHLPP1, PHRF1, PHYHD1, PIEZO1, PIGB, PIGBOS1, PIGF, PIGH, PIGL, PKN1, PLAG1, PLAU, PLEKHG4B, PLEKHJ1, PLEKHM3, PLN, PLPPR1, PLPPR3, PLSCR4, PLXDC1, PMAIP1, PMP22, PMPCB, PNMA6A, PNPLA4, PODN, POFUT4, POLR1G, POLR2L, POLR3GL, POMGNT2, POTEI, POU2F1, POU4F3, PPAT, PPCS, PPEF1, PPFIA4, PPIL1, PPM1E, PPM1K, PPM1L, PPM1N, PPP1CB, PPP1R12C, PRAC1, PRDM12, PRDM15, PRDX6, PRELP, PREX1, PRICKLE2, PRICKLE4, PRKCA, PRKCI, PRMT5, PROCA1, PRODH, PROM1, PROSER3, PRPF4, PRTG, PSAP, PSIP1, PSMB5, PSMB7, PSMC3IP, PSMD13, PSME4, PSTK, PTBP1, PTDSS2, PTGDR, PTGES, PTGES3, PTGES3L-AARSD1, PTPRG, PURA, PWWP2A, PWWP2B, PYGM, QDPR, QSOX2, RAB10, RAB11FIP5, RAB23, RAB5B, RAB6C, RAB9B, RABEP1, RABGAP1, RABL2A, RAC1, RACK1, RAD50, RAD51, RAD51AP1, RALB, RAMP1, RANBP3L, RAP1B, RAP2B, RASGEF1B, RASGRP3, RASL11A, RBBP6, RBM15, RBM20, RBM24, RBM4, RBM47, RBM48, RBM5, RBM8A, RC3H1, RDH5, RELL1, REV1, RFC3, RFLNA, RFNG, RFWD3, RGCC, RGL2, RGS16, RHBDF1, RHOG, RIC3, RINL, RIOX2, RIPK2, RIPK3, RMND5A, RNF10, RNF103, RNF112, RNF115, RNF123, RNF149, RNF170, RNF214, RNF216, RNF38, RNFT1, RNH1, RNPC3, ROCK1, ROPN1B, RPAP1, RPL10L, RPL11, RPL22, RPL22L1, RPL27, RPL28, RPL32, RPL35, RPL35A, RPL36, RPS10-NUDT3, RPS21, RPS3, RPS4X, RPS6KA5, RRAS2, RRM2, RRP36, RTF1, RUVBL2, RXFP1, RYK, S100A12, S100A9, S100PBP, SACS, SAFB2, SAMD11, SAMD8, SAMTOR, SAPCD1, SART3, SBF2, SCAMP4, SCN8A, SDAD1, SDR42E1, SEC61G, SELENOP, SELPLG, SEMA3A, SEMA3F, SEMA4C, SENP7, SEPHS1, SEPTIN11, SEPTIN3, SERPINA1, SERPINB9, SERPINE3, SERTAD1, SETBP1, SETD2, SETD5, SETD6, SETD7, SF3B6, SH2B3, SH3BGR, SH3BGRL, SH3KBP1, SHPRH, SHQ1, SHROOM2, SIGLEC11, SIGMAR1, SKA3, SLA, SLAMF1, SLC15A4, SLC16A11, SLC17A3, SLC22A10, SLC25A10, SLC25A17, SLC25A25, SLC25A28, SLC25A35, SLC25A36, SLC25A4, SLC27A3, SLC29A3, SLC2A11, SLC33A2, SLC35B1, SLC35B2, SLC35B3, SLC35C1, SLC36A1, SLC38A1, SLC39A10, SLC41A3, SLC52A2, SLC52A3, SLC5A6, SLC61A1, SLC6A15, SLC6A16, SLC75A1, SLC7A6, SLC7A8, SLC8B1, SLCO2B1, SLITRK3, SLITRK5, SLMAP, SMCR8, SMIM24, SMIM7, SMPD4, SMPDL3A, SMR3A, SMR3B, SMTN, SMUG1, SMYD2, SNAI3, SNAPC1, SNAPIN, SNRPC, SNTA1, SNX11, SNX16, SNX17, SNX7, SNX8, SOCS1, SORBS1, SORT1, SOWAHC, SOX1, SOX18, SOX21, SOX5, SP1, SPAG16, SPATA24, SPATA4, SPATS2, SPC25, SPDYE5, SPEN, SPIN1, SPINDOC, SPTLC2, SRA1, SRD5A2, SRGAP2, SRP72, SRPK1, SRPRA, SRPX, SRRM2, SRSF2, SSB, SSR3, SSU72, ST3GAL4, STARD3, STAT3, STBD1, STEAP1, STIP1, STK32C, STON1, STPG3, STX12, STXBP2, SUCLG2, SULT1E1, SUMO2, SUMO3, SUN3, SUPV3L1, SUSD4, SUV39H2, SYDE1, SYDE2, SYNC, SYNE2, SYNGAP1, SYNJ1, SYNJ2BP, SYP, SYT2, SZRD1, TANC2, TARBP2, TARS1, TAS2R3, TASOR2, TATDN1, TBC1D20, TBC1D5, TBX15, TDRD15, TDRD3, TECPR2, TEDC1, TENM1, TENM3, TENT4A, TEX19, TEX29, TFAM, TFAP4, TFPI, TFPI2, TFPT, THAP4, THEM6, THEMIS2, THOC6, THUMPD1, THY1, TIMM13, TLCD3A, TLCD4-RWDD3, TLK2, TLR5, TLR7, TLX3, TMBIM4, TMBIM6, TMEM106B, TMEM115, TMEM116, TMEM129, TMEM139, TMEM151B, TMEM161B, TMEM179B, TMEM184B, TMEM201, TMEM212, TMEM214, TMEM256, TMEM258, TMEM263, TMEM266, TMEM35A, TMEM41A, TMEM53, TMEM65, TMEM91, TMEM9B, TMIGD3, TMOD1, TMUB2, TMX2, TNFRSF10B, TNFRSF10D, TNFRSF11A, TNFRSF1A, TNFSF10, TNFSF9, TNNI3K, TNPO1, TNRC6B, TNRC6C, TNS1, TOM1, TOP2A, TOR3A, TP53INP2, TP73, TPI1, TPP1, TPR, TPSB2, TPST2, TPX2, TRADD, TRAF1, TRAIP, TRAPPC10, TRAPPC8, TRDN, TRIM6, TRIM68, TRMT10B, TRMT61A, TRPC3, TRPM8, TRPS1, TSC1, TSLIG3B, TSPAN3, TSPAN4, TSPYL2, TSSK4, TTC28, TTC5, TTK, TTLL3, TTLL4, TTPA, TUBA1C, TUBB3, TVP23A, TXNDC12, TXNDC16, TXNRD3, UBA52, UBALD2, UBAP2L, UBASH3B, UBE2D1, UBE2J2, UBE2O, UBE2V2, UBE2W, UBIAD1, UBQLN1, UBQLNL, UBR1, UBR7, UBTD1, UBXN11, UBXN2A, UBXN7, UCN2, UFC1, UGT3A1, UPF1, UPF2, UQCR11, URB2, USP11, UTP23, VARS1, VASH1, VAT1L, VAX1, VDAC2, VMO1, VPS13A, VPS39, VPS4B, VPS53, VSTM1, VSTM2L, VWA3B, WBP11, WDFY3, WDHD1, WDR1, WDR27, WDR3, WDR43, WDR44, WDR6, WEE2, WFDC1, WNT3, XKR8, XPO1, XRCC5, XXYLT1, YDJC, YEATS2, YES1, YIF1B, YLPM1, ZBTB11, ZBTB20, ZBTB40, ZC3H3, ZCCHC18, ZCCHC3, ZCWPW1, ZFHX4, ZFYVE21, ZMYM5, ZNF107, ZNF114, ZNF181, ZNF184, ZNF185, ZNF202, ZNF25, ZNF257, ZNF280D, ZNF304, ZNF322, ZNF33A, ZNF34, ZNF347, ZNF350, ZNF354A, ZNF410, ZNF415, ZNF425, ZNF439, ZNF45, ZNF454, ZNF462, ZNF469, ZNF492, ZNF496, ZNF551, ZNF560, ZNF589, ZNF593, ZNF623, ZNF644, ZNF653, ZNF654, ZNF662, ZNF665, ZNF669, ZNF678, ZNF684, ZNF696, ZNF724, ZNF730, ZNF778, ZNF787, ZNF790, ZNF793, ZNF800, ZNF841, ZNF843, ZNF850, ZNF90, ZNG1B, ZNHIT3, ZSCAN2, ZSCAN32, ZSWIM7
Column: aging-14-203807-s003.xlsx-Sheet1-Unnamed_15
Caption: m6A modification clusters using the “limma” package and took the intersection (Figure 5A and **Supplementary Table 4**)

Genes (1548): A4GALT, ABAT, ABHD11, ABHD16A, ABI3, ABI3BP, ABR, ABRA, ACER2, ACRBP, ACSM3, ACTL6A, ACTR1A, ADAM17, ADAM33, ADAMTS2, ADAMTS5, ADAMTSL2, ADCY1, ADCY3, ADGRD1, ADGRE1, ADGRE2, ADIPOR2, ADM, ADO, ADRA1B, AEBP2, AGFG1, AGO2, AGO4, AGPAT5, AGRN, AGTR1, AHDC1, AHSA1, AIF1, AIG1, AIM2, AK9, AKAP10, AKR1D1, ALAD, ALAS2, ALCAM, ALDH16A1, AMBN, AMPD3, ANAPC11, ANAPC4, ANKRD26, ANKRD34B, ANKRD61, ANKS1B, ANLN, ANO1, ANO5, ANO7, ANP32E, ANTXR1, ANXA11, ANXA4, ANXA7, AP3S2, AP4B1, AP4E1, APBB1, APC2, APOA1, AR, ARFGEF2, ARHGAP21, ARHGAP4, ARHGAP42, ARHGAP6, ARHGEF25, ARHGEF26, ARID4A, ARK2C, ARL11, ARL6IP6, ARSA, ASB2, ASL, ASPSCR1, ATCAY, ATE1, ATG14, ATG2B, ATOX1, ATP11B, ATP2C1, ATP5F1D, ATP5F1E, ATP5MJ, ATP5PO, ATP6V0B, ATP6V1D, ATP8B2, ATRN, ATXN3, ATXN7, AUNIP, AURKA, B3GALNT2, B3GALT1, B3GALT4, B3GNT7, BAIAP2, BAZ1B, BAZ2A, BBLN, BBOF1, BBS1, BBS12, BBS7, BCL10, BCL2L1, BCL3, BCL6B, BCO1, BCO2, BCORL1, BDKRB2, BDP1, BECN1, BLNK, BLOC1S2, BLVRB, BMERB1, BMI1, BMP1, BMP4, BMX, BOC, BORA, BRCA1, BRIP1, BTAF1, BTBD18, BTN3A3, BTRC, BUB1B, BUB3, C10orf67, C11orf58, C11orf71, C13orf42, C16orf54, C16orf95, C18orf54, C1QTNF6, C1S, C3orf49, C3orf80, C5AR2, C5orf15, C5orf34, C6orf132, C6orf62, C8orf34, C9orf40, CACNA2D2, CACNB2, CACNB3, CADM4, CAMK1G, CAMK2N1, CAMKV, CAMSAP2, CAPG, CAPN15, CASKIN2, CASP10, CASP5, CAV1, CBFA2T2, CBFA2T3, CBFB, CBY1, CC2D1A, CCDC106, CCDC110, CCDC136, CCDC138, CCDC146, CCDC148, CCDC183, CCDC190, CCDC59, CCDC69, CCDC85C, CCDC97, CCHCR1, CCK, CCL13, CCL3L1, CCL4L2, CCL8, CCNA1, CCNB1, CCND2, CCNT1, CCNT2, CCNYL1, CCP110, CCR7, CCT2, CD300C, CD300LF, CD40, CD55, CD59, CD68, CD7, CD79A, CD80, CD86, CD99, CDADC1, CDAN1, CDC25B, CDC37, CDC42EP2, CDC45, CDC50B, CDCA7, CDH16, CDH3, CDH9, CDIN1, CDK11A, CDK4, CEBPZ, CENPF, CENPS-CORT, CEP295NL, CERS2, CERT1, CFAP184, CFD, CFP, CHCHD1, CHD1L, CHD4, CHD5, CHD8, CHEK1, CHIC2, CHID1, CHM, CHML, CHMP1B, CHMP4B, CHORDC1, CHRDL2, CHST15, CHURC1, CINP, CKAP4, CKMT2, CLDN24, CLDN5, CLEC2B, CLIP3, CLTA, CLVS2, CMTM6, CNNM3, CNOT8, CNR1, COA7, COBLL1, COG2, COG5, COL13A1, COL18A1, COL4A1, COL5A1, COMMD3, CORO2A, CORO7, COX17, COXFA4, CPD, CPLANE1, CPLX2, CPM, CPT1B, CREBRF, CRELD2, CRYGC, CRYL1, CSAG2, CSRP2, CT45A1, CT45A3, CT55, CTC1, CTF1, CTH, CTRL, CTU2, CUTA, CUTC, CXCL12, CXXC5, CYB5D1, CYBA, CYP2A6, CYP51A1, CYS1, DAGLB, DAP, DAZAP1, DBNDD2, DCAF6, DCDC2B, DCLK1, DCLRE1A, DCTN6, DCXR, DDA1, DDAH2, DDIAS, DDX11, DDX25, DDX31, DDX52, DEFB103A, DEPDC4, DERL2, DESI1, DFFB, DGKD, DGLUCY, DHRS2, DHX32, DIRAS1, DKC1, DLC1, DLEC1, DLG3, DNAAF3, DNAJA3, DNAJB6, DNAJC21, DNAL4, DNM1L, DOK2, DORIP1, DPAGT1, DPY19L1, DRAM2, DRC10, DRC8, DRD2, DSCAM, DTX4, DUS1L, DUS4L, DUSP11, DUSP15, DUSP2, DUSP5, DUSP7, DZIP1L, E2F2, E2F4, EARS2, ECE2, ECHS1, ECI2, ECT2, EDC4, EEIG2, EHD3, EIF2B2, EIF2S3, EIF3C, EIF3I, EIF4EBP3, EIPR1, ELOVL6, EMC1, EME1, EMILIN3, EML1, ENAM, ENDOG, ENG, ENO1, ENOX1, EOGT, EP300, EP400, EPM2A, EPN1, EPPK1, EPS8L1, EQTN, ERCC3, ERCC5, ERCC6L2, ESF1, ESYT3, ETAA1, ETFBKMT, EVC, EVI2B, EVI5L, EVX1, EXOC3L1, EXOC6, EXOC6B, EZHIP, FADS1, FAH, FAHD2B, FAM117A, FAM133B, FAM13A, FAM13B, FAM162B, FAM167B, FAM171A2, FAM174A, FAM174B, FAM174C, FAM178B, FAM221A, FAM221B, FAM234A, FAM89A, FANCC, FANCF, FANCM, FBXL15, FBXL3, FBXL5, FBXO28, FBXO32, FBXO41, FBXW10B, FCAR, FCER1A, FCER1G, FCGR2A, FCRLB, FEM1B, FEM1C, FERMT3, FGD5, FGF5, FKBP1A, FLVCR1, FMO5, FOXB1, FOXC2, FOXG1, FOXJ3, FOXP4, FTCDNL1, FUT1, FUT4, FZD2, FZD6, G0S2, G3BP2, G6PD, GABARAP, GABRQ, GANAB, GARNL3, GATA3, GATA4, GCK, GCNT1, GDPGP1, GEMIN4, GEMIN7, GEMIN8, GGCT, GGCX, GGTA1, GHITM, GID4, GIMAP1, GIMAP8, GINS1, GJC1, GJC3, GLRX3, GLUD1, GMFG, GMIP, GNA13, GNAO1, GNB2, GNG2, GNG8, GNRH1, GON4L, GPATCH2L, GPATCH8, GPD1L, GPR137B, GPR34, GPR63, GPR84, GPRASP1, GPRASP3, GPX7, GRAP, GRAPL, GRIA4, GRID2, GRIN3B, GRP, GRPEL1, GRWD1, GTF2H5, GTF2IRD1, GTF3C2, GTF3C5, GTPBP8, H1-0, H2AC7, H2AX, H2BC12, H2BC13, H4C15, H4C4, HAS1, HAUS2, HBA2, HCFC1, HCFC2, HCK, HCST, HDAC5, HDLBP, HEATR3, HELZ, HELZ2, HERC3, HIGD1A, HIGD2A, HINT3, HK2, HKDC1, HLA-DQA2, HMCN2, HMGXB3, HNMT, HNRNPU, HORMAD1, HOXA3, HOXC12, HOXD13, HPDL, HR, HSD17B13, HSF4, HSPA1A, HSPB6, HSPD1, HTR1B, HYCC2, ID3, IER5L, IFI27, IFI27L1, IFNGR2, IFNL3, IGDCC4, IGSF6, IGSF9B, IL10, IL10RA, IL12RB1, IL12RB2, IL16, IL17RE, IL18BP, IL27RA, IL33, IL36G, ILDR2, ILF2, IMPDH1, IMPDH2, INKA2, INO80E, INTS8, IPMK, IRAG2, IRF4, IRX6, ISG20L2, ITGAL, ITGB1BP1, ITGB3, ITK, JADE1, JAML, JMJD7, JPT1, JRKL, KALRN, KATNIP, KBTBD8, KCMF1, KCNB1, KCNE3, KCNK5, KCNMB4, KCNN1, KCNQ5, KCNT2, KCTD15, KDELR1, KDM5A, KDM5C, KHDC4, KIAA0930, KIAA1328, KIAA1614, KIF11, KIF14, KIF23, KIF24, KLF15, KLF8, KLF9, KLHL24, KLHL26, KLHL27, KLHL28, KLHL4, KLRC3, KLRF2, KMT2B, KNL1, KPNA2, KPNA3, KRT3, KRT9, KRTAP7-1, LACTB, LAGE3, LAMB1, LAMC3, LAMTOR2, LAMTOR3, LAPTM5, LASP1, LAT2, LATS2, LBHD1, LBR, LDAF1, LDLR, LGI4, LIG3, LILRA5, LILRA6, LILRB5, LIMCH1, LIMK1, LIMS2, LIN28A, LIPC, LLGL1, LMAN2, LMBRD2, LMNB2, LMNTD1, LNP1, LNPK, LOXL4, LPAR1, LRCH2, LRG1, LRIG1, LRP1, LRRC10B, LRRC32, LRRC37A2, LRRC63, LRRIQ3, LRTOMT, LTC4S, LUC7L2, LY96, LYN, LYRM4, LYSMD4, MACROD2, MAFK, MAGEE1, MAGEF1, MAGI3, MAML1, MAN2B1, MANBA, MAOA, MAP3K2, MAP3K7CL, MAPK11, MARVELD3, MATN2, MAU2, MBNL1, MBTPS1, MCF2L, MCL1, MCM3AP, MCM4, MCM7, MCTS1, MCUB, MDFI, MDFIC2, MDM2, MDM4, MDN1, ME3, MECP2, MED11, MED12, MED27, MEFV, METRNL, METTL1, MFAP1, MFAP4, MFSD1, MGAT1, MICAL3, MICU3, MIEN1, MIER2, MIOS, MIPOL1, MIS18BP1, MISP3, MITF, MLEC, MLH1, MMAB, MMP1, MMP2, MMP25, MOCS1, MORC3, MORN5, MOXD1, MPC1, MPC2, MPDU1, MPDZ, MPPE1, MPRIP, MPZL1, MRAP2, MRFAP1, MRGBP, MRGPRX3, MRPL17, MRPL47, MRPS34, MRPS7, MRTFA, MRTO4, MS4A4E, MSANTD4, MSRB3, MSTO1, MT-ND5, MT1H, MTMR8, MTNR1A, MTRES1, MTREX, MTUS1, MX1, MXI1, MYADM, MYCBPAP, MYD88, MYEF2, MYG1, MYL6, MYL6B, MYO15A, MYO18A, MYO1B, NAGK, NAPA, NBPF12, NCAPD3, NCBP2, NCF4, NCOA6, NDST2, NDST4, NDUFA11, NDUFA13, NDUFAF8, NDUFB11, NECAB1, NECAB3, NEK10, NEK6, NEU3, NEURL1B, NEUROD4, NFAM1, NFAT5, NFATC2, NFE2L1, NFKBIA, NFKBIZ, NHEJ1, NHERF2, NHS, NHSL3, NINJ2, NIP7, NIPA1, NIT1, NKD2, NLRC5, NMD3, NME1, NME6, NMUR1, NOLC1, NONO, NOP16, NOP2, NOVA2, NOXA1, NPAT, NPC1, NPC2, NPDC1, NPPC, NR2C2, NRBP1, NRSN1, NSUN3, NUMA1, NUMB, NUP35, NUTF2, NXF1, NXPE3, NXPE4, NXT1, ODAD3, OGDH, OLFML2A, OR2F1, OR2M3, OR2M4, OR6F1, ORAI1, OSGEP, OSM, OSTM1, OTUD5, P2RX4, P2RY4, P2RY6, P3H1, PAK2, PALM2AKAP2, PANK1, PAPOLA, PAPSS1, PAQR4, PARP16, PARVB, PBXIP1, PCDHB4, PCDHGB3, PCGF1, PCIF1, PCNP, PCP4, PDCD6IP, PDE1C, PDE3A, PDE8B, PDE9A, PDF, PDGFRB, PDK3, PDLIM5, PEAK3, PELI2, PELP1, PER2, PEX10, PEX11B, PEX39, PGAM5, PGAP6, PGF, PGM5, PGR, PGRMC2, PHACTR4, PHF1, PHF11, PHF14, PHF20L1, PHKG1, PHKG2, PHLDB2, PHPT1, PHYHD1, PHYHIP, PI4K2A, PIAS1, PIK3R6, PIN1, PIP4K2B, PIP5K1B, PLAU, PLAUR, PLB1, PLBD1, PLCE1, PLCL1, PLEK, PLEKHA5, PLEKHH3, PLK1, PLK2, PLK3, PLSCR3, PM20D2, PMS1, PMS2, PNISR, PNKP, PNMA1, PNPLA3, PNPLA8, PODNL1, POLR1H, POLR2B, POLR2C, POM121, POMT2, POR, POU2AF2, PPFIA3, PPM1B, PPM1G, PPM1K, PPP1R12B, PPP1R14B, PPP1R15A, PPP1R1B, PPP1R26, PPP1R3D, PPP3CC, PPP4R3A, PPP4R4, PRAC2, PRAF2, PRDX1, PREPL, PREX1, PREX2, PRIMA1, PRIMPOL, PRKACA, PRKD2, PROCA1, PROSER1, PRPF31, PRPS1L1, PRPS2, PRR19, PRR5, PRR7, PSAT1, PSD3, PSEN1, PSIP1, PSMB10, PSMC3, PSORS1C2, PSTPIP1, PTBP2, PTCD3, PTCHD1, PTDSS1, PTDSS2, PTGS1, PTP4A1, PTPN11, PTPRC, PTRHD1, PTX4, PUSL1, PXDN, PYCARD, PYGO2, QSER1, RAB12, RAB33A, RAB4B, RAB8B, RABAC1, RABEP1, RABGGTB, RAD50, RAD51D, RAD54B, RAD54L2, RALGAPA1, RAMAC, RAMP1, RAP2B, RARRES1, RASA4, RASL11A, RASL12, RBBP7, RBM41, RBP7, RBPJ, RBPMS, RCC2, RCN2, RDH5, RECQL, REEP1, REEP2, REEP3, REEP5, REXO1, RFNG, RFTN2, RGCC, RGS1, RHBDD2, RHCE, RHOQ, RICTOR, RIIAD1, RIMS2, RIMS3, RING1, RIPOR2, RLF, RMDN3, RMP64, RNASE6, RNF103, RNF103-CHMP3, RNF114, RNF144B, RNF169, RNF170, RNF181, RNF185, RNF187, RNF19A, RNF2, RNF216, RNF24, RNLS, RNPC3, ROBO4, ROMO1, RP9, RPE65, RPIA, RPL12, RPL13A, RPL18A, RPL19, RPL26, RPL37, RPL37A, RPRD2, RPS10, RPS21, RPS3, RPS5, RPS6, RPUSD1, RRAGA, RRP12, RRP1B, RTEL1, RTKN2, RTL8C, RTN4, RTN4RL2, RTP1, RUSC2, RWDD2A, S100A12, S100A3, SAMD13, SARM1, SBNO1, SCAF11, SCAMP2, SCAMP4, SCAND3, SCARA3, SCARB1, SCD, SCMH1, SCN9A, SCRN1, SDE2, SDHB, SEC14L2, SEC22C, SEC23IP, SELENOV, SELPLG, SEMA4B, SEMA4D, SEMA7A, SENP2, SEPHS2, SEPSECS, SERINC2, SERINC5, SERP2, SERTAD1, SESN2, SETD2, SETMAR, SFPQ, SGSM1, SH2D2A, SH2D7, SH3BGRL3, SH3BP4, SH3GLB2, SH3KBP1, SH3YL1, SHPK, SHPRH, SIGLEC1, SIK2, SIRT2, SKA1, SLC11A1, SLC16A6, SLC19A1, SLC1A5, SLC24A5, SLC25A12, SLC25A13, SLC25A22, SLC25A32, SLC25A4, SLC25A40, SLC25A6, SLC26A2, SLC27A6, SLC29A3, SLC2A10, SLC2A5, SLC30A6, SLC32A1, SLC35E4, SLC35F5, SLC35G1, SLC36A4, SLC38A12, SLC3A2, SLC41A1, SLC45A4, SLC47A1, SLC4A11, SLC5A6, SLC66A2, SLC6A15, SLC6A17, SLC6A3, SLC7A10, SLC7A6OS, SLC9A1, SLC9A7, SLK, SMAD6, SMARCC2, SMG8, SMIM13, SMIM29, SMIM30, SMIM43, SMOC1, SMOX, SMTN, SNAP25, SNCA, SND1, SNRPD2, SNRPD3, SNRPE, SNRPG, SNX11, SNX16, SNX18, SNX2, SNX8, SNX9, SOAT1, SOD3, SON, SORBS1, SP140, SP3, SPAST, SPATA25, SPATA2L, SPATA31D1, SPATC1L, SPDYE5, SPI1, SPIN2A, SPIN3, SPMIP5, SPOCD1, SPP1, SPRY1, SPTLC2, SRC, SRCAP, SRD5A3, SREBF2, SRFBP1, SRPX, SRRM5, SRSF10, SRSF7, SSBP2, ST6GALNAC5, ST8SIA1, STARD3, STAT3, STEAP2, STK25, STK3, STK38L, STRAP, STRN, STXBP6, STYX, SUB1, SUGP2, SULT2A1, SUPT3H, SYK, SYNE2, SYNJ2BP, SYTL5, SZT2, TACC1, TACO1, TAF12, TAF8, TAF9B, TAFA3, TAGAP, TAGLN3, TAMALIN, TANC2, TAOK3, TAPT1, TAS2R20, TAS2R4, TBC1D1, TBC1D10C, TBC1D8B, TBCK, TBL2, TCEAL1, TCEAL4, TCEAL8, TCEAL9, TCEANC2, TCTN1, TDRD7, TECPR2, TEKT3, TEKT5, TENM3, TESMIN, TEX101, TEX12, TEX264, TEX30, TEX36, TEX38, TFAP4, TFCP2, TFDP2, TGIF2LX, THAP1, THAP4, THAP5, THRAP3, TIAL1, TIE1, TIGAR, TIGD5, TIMCC, TIMELESS, TK1, TK2, TLE2, TLE6, TLR7, TLR9, TLX1, TM4SF18, TM9SF4, TMA16, TMA7, TMED1, TMED10, TMED3, TMEM121, TMEM121B, TMEM132A, TMEM151B, TMEM168, TMEM171, TMEM175, TMEM184B, TMEM196, TMEM233, TMEM250, TMEM263, TMEM38A, TMEM39A, TMEM39B, TMEM41A, TMEM50A, TMEM64, TMEM88, TMX2, TNFRSF10C, TNFRSF8, TNIK, TNIP2, TNKS, TNPO2, TNS1, TNXB, TOP2A, TOP2B, TOR4A, TP53I3, TP53TG3, TPM1, TPPP3, TPRG1, TRA2B, TRAF3, TRAF4, TRAF5, TRAK2, TRAP1, TRAPPC10, TRAPPC2, TREM1, TRIB3, TRIM38, TRIM52, TRIM59, TRIM6-TRIM34, TRIM66, TRIM7, TRIM9, TRMT9B, TRPC3, TRPS1, TRPV6, TSC2, TSEN2, TSGA10, TSHZ2, TSNARE1, TSPAN13, TSPAN6, TSPYL4, TST, TTC14, TTC21B, TTC23L, TTC27, TTC28, TTC32, TTC39B, TTLL5, TTYH3, TUB, TUBA3D, TUBB, TUBGCP2, TUFT1, TUT7, TVP23B, TWF2, TWIST1, TXNDC11, TXNDC12, TXNDC5, UBASH3A, UBE2C, UBE2F, UBIAD1, UBQLN2, UBQLNL, UBTD2, UCHL1, UCK1, UNC50, UQCR10, UQCRQ, URM1, USP21, USP24, USP46, USP49, USP6NL, UTP18, UTP20, UTP25, VAMP2, VAV3, VCAM1, VCL, VDAC1, VEGFC, VEGFD, VGF, VMAC, VOPP1, VPS37B, VPS4A, VPS54, VSIG8, VWF, WAC, WASF3, WASHC5, WDR26, WDR3, WDR4, WDR5, WDR73, WDR89, WDR90, WEE1, WHAMM, WHR1, WRN, XK, XPNPEP1, XRN2, XXYLT1, XYLB, YARS2, YEATS4, YIPF3, YKT6, YLPM1, YPEL1, ZAP70, ZBED3, ZBED4, ZBTB10, ZBTB35, ZBTB9, ZC2HC1A, ZC3H14, ZC3HAV1L, ZDHHC12, ZFAND1, ZFP36, ZFP64, ZIC4, ZKSCAN8, ZNF101, ZNF106, ZNF112, ZNF12, ZNF134, ZNF138, ZNF181, ZNF200, ZNF211, ZNF219, ZNF22, ZNF232, ZNF280A, ZNF280C, ZNF283, ZNF286A, ZNF33A, ZNF34, ZNF391, ZNF408, ZNF445, ZNF473, ZNF488, ZNF507, ZNF518A, ZNF519, ZNF557, ZNF559, ZNF559-ZNF177, ZNF569, ZNF572, ZNF584, ZNF613, ZNF625, ZNF658, ZNF665, ZNF667, ZNF681, ZNF695, ZNF8, ZNF836, ZNHIT6, ZSCAN2, ZSCAN29, ZSCAN32, ZXDA, ZYX
Column: aging-14-203807-s003.xlsx-Sheet1-Unnamed_16
Caption: m6A modification clusters using the “limma” package and took the intersection (Figure 5A and **Supplementary Table 4**)

Paper: PMC8791212 (part 8 of 10)
